Gene lists read by software from the paper's tables and supplementary files (Rummagene). Names were converted to human gene symbols, whatever the organism studied; row order is not kept.

Genes (324): A2ML1 ABCG2 ADAMTSL4 ADGRL4 AEBP1 AGR2 AK4 AKIP1 AKR1B1 AKR1C1 AKR1C2 AKR1C3 ALCAM ALDH1A1 ALOX12 ALOX15B AMER2 ANKMY2 ANO1 ANXA1 APOBEC3A ARHGEF16 ARMCX2 ASPN ATP12A ATP2B1 ATP6V0A4 B4GALT4 BDKRB1 BDKRB2 BDNF BGN BHLHE40 BLNK BMAL2 BNIPL C5orf46 CA2 CADM1 CAPN14 CBR3 CCN1 CCN2 CD177 CD1A CD200 CD207 CD55 CDA CDH11 CEACAM1 CHST7 CLDN20 CNFN CNRIP1 COL10A1 COL11A1 COL12A1 COL15A1 COL16A1 COL1A1 COL1A2 COL21A1 COL3A1 COL4A1 COL4A2 COL5A1 COL5A2 COL6A2 COL6A3 CPXM1 CRABP2 CRIP1 CRISP3 CRMP1 CRNN CSF2RB CSRP2 CTHRC1 CTSK CXCL10 CXCR2 CYP1B1 CYP26A1 CYP2J2 CYP4F11 CYSRT1 CYYR1 DCLK1 DEFB1 DEFB4A DEGS2 DEPDC7 DHRS1 DHRS9 DLX5 DPYSL3 DUOX2 DUSP5 DUSP6 ECM1 EDIL3 EFEMP2 EGFL6 EGR1 ELF3 ELF5 ENTPD3 EPB41L3 EPCAM EPHA4 EPHA7 EPHB6 EPS8 EREG ERO1A ETV4 ETV5 EXTL2 FABP5 FARP1 FAT3 FBLN2 FBN1 FERMT2 FETUB FGF13 FGFBP1 FGFR3 FHL1 FLG2 FLRT2 FLRT3 FMOD FN1 FNDC1 FOSL1 FREM2 FST FUT3 FUT6 FXYD6 FYN FZD3 FZD7 GABRP GBP2 GCNT2 GLT8D2 GPAM GPC3 GPC4 GPX2 GPX8 GSPT2 GSTA1 GSTM3 GUCY1A1 GUCY1B1 GYS2 HEY1 HEY2 HLA-DQB2 HMCN1 HMGCS1 HOOK1 HS3ST3A1 HSPA6 HTRA1 HYAL1 ID3 IFI27 IGF2 IGFBP4 IGFBP6 IL13RA1 IL1R2 IL1RN IL36A INHBA IRS2 ITGBL1 JUP KCTD11 KLK8 KRT15 KRT31 KRT33A KRT77 KRT78 LGALS1 LOXL1 LRATD1 LRRC15 LUM LY6D LY6G6C LYPD5 MAB21L3 MAB21L4 MAGED4 MAGEH1 MAL MAP1B MARCKSL1 MEIS1 MEOX1 MFAP2 MRAP2 MUC1 MXRA8 MYZAP NELL2 NHS NICOL1 NNMT NR2F1 NR3C2 NTF3 NTRK2 NTS NUAK1 OGN OLFML2B OLFML3 OMD P2RY2 PADI1 PAX9 PCOLCE PDPN PFN2 PGLYRP3 PHLDA1 PI3 PINLYP PITX1 PKD2 PKP3 PLAAT1 PLAC8 PLCB4 PMEPA1 PNOC PODXL POSTN PPIF PPP1R3C PRICKLE1 PRKX PRSS23 PTCH1 PTGFR PTPRZ1 PXDN RABGGTA RGL1 RHOBTB1 RHOD RRAGD SBSPON SCD SCNN1B SDC2 SDR16C5 SDR9C7 SEMA6D SERPINB1 SERPINF1 SERPINH1 SETBP1 SFRP4 SLC24A3 SLC2A10 SLC6A4 SLC6A9 SLC7A5 SLURP1 SMOC2 SOSTDC1 SOX7 SPARC SPRR2B SPTBN2 SRPX ST6GALNAC1 STK39 SULF1 TAGLN TCF4 TENM2 TENT5B TGFB1I1 TGFBI TGM1 THBS2 THY1 TIMP1 TIPARP TJP3 TMEM119 TMEM158 TMEM200A TMEM35A TMEM47 TMPRSS11E TPM1 TPPP3 TSHZ3 TUBB2A TWIST1 TYMP UGT1A1 UGT8 UPP1 VAV3 VCAM1 VCAN VEGFC VLDLR VTCN1 WFDC5 WNT2B ZNF426
Column: 12903_2023_3175_MOESM4_ESM.xlsx-Additional_file_5-Unnamed_7; 12903_2023_3175_MOESM4_ESM.xlsx-Additional_file_5-Unnamed_15
Caption: Supplementary Material 4

Genes (372): A2ML1 ABCG2 ADAMTSL4 ADGRL4 ADM AEBP1 AGR2 AIF1L AKR1B1 AKR1C3 ALCAM ALDH1A1 ALOX12 ALOX15B ALS2CL AMER2 ANKMY2 ANO1 ANXA1 AQP3 ARHGAP28 ARHGEF16 ARMCX1 ARMCX2 ARMCX3 ASPN ATP12A ATP2B1 ATP6V0A4 B4GALT4 BCAM BDKRB1 BDKRB2 BDNF BGN BHLHE40 BLNK BMAL2 BNIPL C5orf46 C6orf132 C6orf15 CA2 CACHD1 CADM1 CAPN14 CARD18 CBR3 CCN1 CCN2 CD177 CD1A CD200 CD207 CD55 CDA CDC42EP1 CDH11 CEACAM1 CEACAM7 CHP1 CHST7 CIMAP2 CLDN20 CNFN CNRIP1 COL10A1 COL11A1 COL12A1 COL15A1 COL16A1 COL1A1 COL1A2 COL21A1 COL3A1 COL4A1 COL4A2 COL5A1 COL5A2 COL6A2 COL6A3 COXFA4L2 CPXM1 CRABP2 CRIP1 CRISP3 CRISPLD1 CRMP1 CRNN CSF2RB CSRP2 CTHRC1 CTSK CXCL10 CXCR2 CYP1B1 CYP26A1 CYP2J2 CYP4F11 CYSRT1 CYYR1 DCLK1 DEFB1 DEFB4A DEGS2 DEPDC7 DHRS1 DHRS9 DIRAS3 DLX5 DPYSL3 DUOX2 DUSP5 DUSP6 ECM1 EDIL3 EFEMP2 EGFL6 EGR1 EHF ELF3 ELF5 ENDOU ENTPD3 EPB41L3 EPCAM EPHA4 EPHA7 EPHB6 EPS8 EREG ERO1A ETV4 ETV5 EXTL2 FABP5 FAM169A FARP1 FAT3 FBLN2 FBN1 FERMT2 FETUB FGF13 FGFBP1 FGFR3 FHL1 FLG2 FLRT3 FMOD FN1 FNDC1 FOSL1 FREM2 FST FUT3 FUT6 FXYD6 FYN FZD3 FZD7 GABRP GBP2 GCNT2 GGTA1 GLIS2 GLT8D2 GPAM GPC3 GPC4 GPR15LG GPRC5A GPX2 GPX8 GSPT2 GSTA1 GSTM3 GUCY1A1 GUCY1B1 GXYLT2 GYS2 HEY1 HEY2 HLA-DQB2 HMCN1 HMGCS1 HOOK1 HS3ST3A1 HSPA6 HTRA1 HYAL1 ID3 IFI27 IGFBP4 IGFBP6 IL13RA1 IL1R2 IL1RN IL36A INHBA IRS2 ITGBL1 ITM2A KCNE1 KCTD11 KLK8 KRT15 KRT31 KRT33A KRT76 KRT77 KRT78 LBH LGALS1 LOXL1 LRRC15 LUM LY6D LY6G6C LYPD5 MAB21L3 MAB21L4 MAGEH1 MAL MAMDC2 MAP1B MARCKSL1 MEIS1 MEOX1 MFAP2 MLLT11 MRAP2 MUC1 MXD1 MXRA8 MYZAP NELL2 NHS NICOL1 NR2F1 NR3C2 NTF3 NTRK2 NTS NUAK1 ODC1 OGN OLFML2B OLFML3 OMD P2RY2 PADI1 PALMD PAX9 PCOLCE PDPN PFN2 PGLYRP3 PHLDA1 PI3 PINLYP PITX1 PKD2 PKP3 PLAAT1 PLAC8 PLBD1 PLCB4 PMEPA1 PNOC PODXL POSTN PPIF PPP1R3C PRICKLE1 PRKX PRSS22 PRSS23 PRSS27 PSD3 PTCH1 PTGFR PTPRM PTPRZ1 PXDN RABGGTA RAET1E RARRES2 RASSF9 RGL1 RHOBTB1 RHOD RRAGD SACK1A SAMD9 SBSPON SCCPDH SCD SCNN1B SDC2 SDR16C5 SDR9C7 SEMA6D SERPINB1 SERPINF1 SERPINH1 SETBP1 SFRP4 SFTA2 SHISA2 SHROOM3 SLC24A3 SLC2A10 SLC6A4 SLC6A9 SLC7A5 SLITRK6 SLURP1 SMOC2 SOSTDC1 SOX7 SPARC SPRR2B SPTBN2 SRPX ST6GALNAC1 STEAP1 STK39 SULF1 SYTL5 TAGLN TCEAL3 TCF4 TCIM TENM2 TENT5B TGFB1I1 TGFBI TGM1 THBS2 THY1 TIMP1 TIPARP TJP3 TMEM119 TMEM158 TMEM200A TMEM263 TMEM35A TMEM47 TMPRSS11E TPM1 TPPP3 TRIB2 TSHZ3 TSPAN18 TSPYL5 TWIST1 TYMP UGT8 UPP1 VAV3 VCAM1 VCAN VEGFC VLDLR VSIG10L VTCN1 WFDC5 WNT2B ZDHHC2 ZNF426
Column: 12903_2023_3175_MOESM1_ESM.xlsx-Sheet1-Supplementary_Table_1_Differentially_expressed_genes
Caption: Supplementary Material 1

Paper: PMC10324234
